Gene lists read by software from the paper's tables and supplementary files (Rummagene). Names were converted to human gene symbols, whatever the organism studied; row order is not kept.

Genes (6): IL6, IL10, IL4, FGF2, CCL2, CXCL10
Column: 13027_2024_Article_580.nxml-Table_2-Cytokines_chemokines; 13027_2024_Article_580.nxml-Table_3-Cytokines

Paper: PMC11064382
